Paper: PMC9338583
Source: Rummagene, which extracts columns of genes from supplementary tables. Genes are given as human symbols even where the study used another organism, and not in the table's order.

Column: 13578_2022_849_MOESM7_ESM.xlsx-Table_S2-Gene
Caption: ChIRP-seq assays were carried out exactly as described previously [18, 19]. Approximately 2 × 10**7**  Additional file 7: Table S1. Probe sequences used to capture lncRNA-CRLM1 and LacZ in HCT116 cells. Table S2. Primer table that was used for qPCR experiment. Table S3. Primer table that was used for hnRNPK-RIP-qRT-PCR experiment. Table S4. 309 lncRNAs in MEgreen module related to metastasis using WGCNA. Table S5. DE lncRNAs between metastasis and primary tumor samples. Table S6. DEGs between CRLM1-OE and Ctrl samples. Table S7. CRLM1-bound peaks from ChIRP-seq data. Table S8. CRLM1-interacted proteins using mass spectrometry (ChIRP-MS). Table S9. HNRNPK_Ctrl-bound peaks from ChIP-seq data. Table S10. HNRNPK_CRLM1(OE)-bound peaks from ChIP-seq data. Table S11. DEGs between CRLM1-NC and Ctrl_NC samples. Table S12. DEGs between Ctrl_hnRNPK and Ctrl_NC samples. Table S13. DEGs between CRLM1_hnRNPK and CRLM1_NC samples. Table S14. CRLM1-HNRNPK up-regulated genes. Table S15. CRLM1-HNRNPK down-regulated genes
Genes (24): BBC3, BMP7, CDH1, FOS, FOXD3, FOXF1, GALNT1, GALNT13, GALNT18, GALNT2, GALNT3, GALNT5, GAPDH, GSK3B, HMOX1, MAPK9, SMAD2, SMAD6, SMURF2, SNAI1, SNAI2, SNAI3, VIM, ZEB1

Column: 13578_2022_849_MOESM7_ESM.xlsx-Table_S6-Symbol
Genes (702): AANAT, ABCA12, ABCA13, ABI3BP, ABTB3, ACAT2, ACRBP, ACSBG1, ACTN3, ACTR5, ACVR1C, ADAM8, ADAMTS13, ADAMTS15, ADAMTS6, ADAMTS9, ADGRB2, ADGRG6, ADRA2B, AFAP1L2, AGAP5, AGER, ALOX15B, ALS2CL, ALX3, AMHR2, AMT, ANGPT2, ANGPTL7, ANGPTL8, ANK1, ANKRD45, ANKRD61, ANO7, ANPEP, ANTXR1, ANXA2R, ANXA8, AOC3, AOX1, APBA1, APOBEC3G, APOBR, APOL1, APOL6, APOLD1, ARHGAP30, ARHGEF6, ARID5B, ARL14, ARMH4, ARPC4-TTLL3, ARVCF, ARX, ASB2, ASIC4, ASTL, ATF5, ATG9B, ATP6V0D2, ATP6V1B1, ATP8A2, AXDND1, AXIN2, BACH2, BCAS1, BCL2L14, BGLAP, BICDL1, BIRC3, BMF, BMPR1B, BNC1, BOLA2B, BRICD5, BRME1, BSN, BTBD19, C10orf105, C1QTNF12, C1QTNF2, C1orf162, C2orf15, C3orf80, C4A, C4B, C8G, C8orf88, CA9, CABP4, CACNA1D, CAMKK1, CAMKV, CARMIL3, CASTOR2, CASZ1, CCBE1, CCDC102B, CCDC150, CCDC154, CCDC17, CCDC183, CCDC28B, CCDC85A, CCK, CCL20, CCL28, CCL5, CCND2, CD14, CD300A, CD74, CD79B, CDHR5, CDKN2D, CEACAM1, CEACAM5, CELSR3, CFAP100, CFAP53, CFP, CGB5, CGN, CHRNA10, CHST1, CHST4, CLEC17A, CLEC4A, CLIP3, CNGA4, CNNM1, COL11A2, COL13A1, COL17A1, COL20A1, COL5A3, COL7A1, COLEC10, CREG2, CRYAB, CRYBB3, CRYBG2, CSAD, CSDC2, CSF2RB, CT45A3, CTAGE15, CTAGE4, CTAGE8, CTSK, CXCL1, CXCL2, CXCR5, CYP1B1, CYP21A2, CYP26A1, CYP27A1, CYP2D6, CYP2D7, CYP4F2, CYRIA, CYTH3, DCBLD2, DCST1, DCST2, DDC, DDO, DENND3, DGKB, DHDH, DHRS9, DKK3, DLG2, DLG4, DMBT1, DNAAF8, DNAI4, DNALI1, DNHD1, DRC11L, DRC2, DRC3, DRC8, DRD1, DRD4, DTX3L, DUOX2, DUSP2, DYNLT2, EBF3, EEPD1, EFEMP2, EFNA5, EFR3B, EGLN3, EGR3, EHF, EIF4EBP3, EMILIN1, ENPP3, EPHX3, ESPNL, EVC, F2RL1, F2RL2, FAM13C, FBXW12, FDFT1, FERMT1, FGF17, FGFBP1, FHDC1, FKBP11, FNDC11, FOS, FOSB, FOXC2, FOXD3, FOXF1, FOXH1, FOXR1, FRAT1, FRMPD1, FRY, FRZB, FSCN2, FSCN3, FXYD7, FZD8, GADD45G, GAGE1, GALNT13, GARIN4, GAS1, GCM1, GCNT4, GDPD3, GIPR, GLI2, GLIPR1L2, GMNC, GNB3, GNG3, GOLGA6L7, GOLGA8A, GOLGA8B, GPA33, GPR132, GPRASP1, GPRIN3, GRAP, GRIK5, GSAP, GSDMB, GSTM2, GUCA1B, H2AC14, H2BC3, H3C2, HAPLN3, HBA2, HEG1, HELLS, HES2, HES7, HHIPL1, HMGCS1, HMOX1, HOMER2, HOXA2, HOXC10, HOXD11, HOXD9, HPN, HPSE2, HPX, HRNR, HSF2BP, HSPA1A, HSPA1B, HSPA1L, HSPA6, HTRA3, IDI1, IER5, IFFO2, IFIT1, IFIT2, IFIT3, IFITM1, IGDCC3, IGFBP5, IGFL1, IGFL2, IGFN1, IGSF22, IGSF9B, IHH, IL10RA, IL12RB2, IL1R2, IL1RAPL1, IL21R, ILDR2, INHBB, INPP5D, INSIG1, IQCN, IQGAP2, IRS2, IRX5, ITGA11, ITGAL, ITGB3, ITIH4, ITIH5, ITPRIP, ITPRIPL2, JADE1, JMJD7-PLA2G4B, KALRN, KCNAB3, KCND1, KCNJ1, KCNJ14, KCNQ3, KCP, KIAA0319, KIAA0825, KIF17, KIRREL2, KITLG, KLHDC7B, KLHL32, KRCC1, KRT14, KRT16, KRT17, KRT37, KRT7, KRTAP2-1, KRTAP2-3, KRTAP4-2, KRTAP5-2, LAG3, LAIR1, LASP1NB, LCAT, LCN2, LDB2, LDLR, LDLRAD2, LEAP2, LENG8, LGALS7B, LGI4, LHB, LHFPL6, LHX4, LIAT1, LIPG, LMOD1, LRG1, LRRC32, LRRC46, LRRC49, LRRCC1, LSS, LTB, LTB4R, LTB4R2, LY6D, LY6G5B, LY6G5C, LY6K, LY96, LYNX1, LYPD3, LYVE1, LYZ, LZTS1, MALL, MAMDC4, MB, MCTP1, MDGA1, MEI1, MEX3B, MIA2, MILR1, MIOX, MKX, MMP2, MMP23B, MMP7, MMRN2, MOV10L1, MRAP, MRO, MRTFB, MSANTD1, MSMO1, MSS51, MTCL1, MTCL3, MTHFR, MUC1, MUC16, MYBPC3, MYBPH, MYCBPAP, MYH3, MYH7B, MYO15B, MYO1A, MYO3B, MYORG, MYOZ2, MYT1, NANOS1, NBEAL2, NCF2, NDNF, NEURL2, NFASC, NFAT5, NFKBIA, NGFR, NHERF4, NKPD1, NKX2-1, NLRP1, NLRP14, NOVA2, NPPC, NPY1R, NR1I2, NRG4, NRIP1, NRP2, NTN5, NTNG2, NTRK3, NUPR1, NUTM2D, NXNL2, OASL, OLFML3, OSM, OTUD1, OXTR, P2RX7, P2RY1, PADI1, PADI3, PAGE4, PAN2, PAPPA2, PAQR6, PAQR9, PATL2, PBLD, PCDHGB2, PCSK9, PDE3A, PDE6G, PDZD2, PDZK1IP1, PGC, PI16, PIGW, PIK3IP1, PITX2, PIWIL2, PKD1L2, PLA2G4B, PLAG1, PLCG1, PLD4, PLEKHG4B, PLIN4, PLXNA2, PLXNA4, PNMA1, POGLUT1, POGLUT3, POLA1, POLR3C, PPP1R14C, PPP1R15A, PPP1R16B, PPP1R1B, PPY, PRAM1, PRDM15, PRDM8, PRICKLE4, PRKACB, PRKD1, PROM1, PRP4K, PRRT2, PRSS53, PSD2, PTCHD4, PTHLH, PTPRCAP, PYGM, RAB11FIP4, RAG1, RANBP6, RBM20, RBM24, RBMXL2, RBPJL, RCBTB2, RDH12, RDH16, REC8, REM2, REP15, RGS16, RHBDL1, RHOU, RIMS3, RIT1, RND1, RNF112, RPE65, RSKR, RSPO4, S100A3, S100A4, SACK1A, SALL4, SAMD10, SAP25, SATB1, SBK2, SBSN, SCG2, SCML1, SCNN1D, SDR42E2, SEC14L5, SEC31B, SEMA4A, SEMA7A, SERPINA1, SERPINA3, SERPINB2, SERPINF2, SGK2, SH3BP5, SH3RF2, SHC3, SHF, SIGLEC1, SLC10A6, SLC1A3, SLC1A4, SLC25A27, SLC38A1, SLC44A4, SLC4A1, SLC4A8, SLC6A9, SLC7A11, SLC9A3, SLC9A9, SLC9C1, SLIT1, SMIM10L2B, SMIM47, SNCA, SNORC, SOX30, SP8, SP9, SPACDR, SPEF1, SPEG, SPOCK1, SPOCK2, SPON1, SPON2, SPRR1B, SPTB, SPTLC3, SQLE, STAB1, STAG3, STARD4, STEAP4, STK32A, STMND1, STRA6, STRC, SYNPO2, SYT8, TAGLN, TAGLN3, TAMALIN, TAPBPL, TBC1D10C, TBC1D28, TBX21, TCAF2, TCHH, TCP11, TCTA, TECTA, TENT5B, TENT5C, TEX11, TF, TFRC, TGFB2, TGM1, THBD, THBS1, TIAM2, TIE1, TIGD1, TIGIT, TIMM10B, TLE1, TLR3, TMEFF1, TMEM130, TMEM169, TMEM176B, TMEM178A, TMEM184A, TMEM45A, TMEM86B, TMEM88, TMEM8B, TMOD4, TMPRSS6, TMSB4Y, TNF, TNFRSF11A, TNFRSF25, TNFSF18, TNNT2, TNXB, TOGARAM1, TPPP, TRIM31, TRIM74, TRIML2, TSC22D2, TSHZ1, TSPAN11, TSSK3, TTC28, TTC7A, TTLL3, TUBGCP6, UAP1L1, UBD, UBL4B, UBQLNL, UCN, UCP3, UFSP1, UQCRHL, USHBP1, USP17L2, USP17L7, VGF, VGLL3, VIM, VRTN, VSIG2, VWCE, WDR97, WFIKKN1, WNK4, WNT11, WNT5B, WWC3, YJEFN3, YOD1, ZBTB20, ZCCHC12, ZDHHC11, ZDHHC11B, ZGLP1, ZNF112, ZNF189, ZNF254, ZNF280A, ZNF286A, ZNF33B, ZNF358, ZNF461, ZNF747, ZNF827, ZNF862, ZNF888

Column: 13578_2022_849_MOESM7_ESM.xlsx-Table_S8-ACLY
Genes (74): ACTB, ALB, ALDH1A1, ANXA1, ANXA2, ARG1, ATP5F1B, CCT6A, CES1, CIITA, FLG2, GSPT2, H2AC11, H2AC13, H2AC15, H2AC16, H2AC17, H2BC18, H3C13, H3C14, H3C15, H4C1, H4C11, H4C12, H4C13, H4C14, H4C15, H4C16, H4C2, H4C3, H4C4, H4C5, H4C6, H4C8, H4C9, HBA1, HBA2, HBB, HNRNPC, HNRNPK, HRNR, HSP90AA1, HSP90B1, HSPA5, HSPA8, HSPA9, HSPD1, HSPE1, IMMT, KRT1, KRT10, KRT16, KRT18, KRT19, KRT2, KRT5, KRT6C, KRT8, LDHA, LMNA, MET, NUCLEOLIN, PHB2, RPS16, RPS18, RPS5, SLC25A4, TGM3, TKT, TUBA1B, TUBA1C, TUBB, TXNRD1, VAT1

Column: 13578_2022_849_MOESM7_ESM.xlsx-Table_S12-Symbol
Genes (953): AAR2, ABCA12, ABCA5, ABCB1, ABCC4, ABCC9, ABCE1, ABRAXAS1, ACADM, ACADSB, ACBD5, ACSM3, ACTR6, ACVR1C, ADAMTS2, ADCY10, ADGRV1, ADM2, ADRA2B, ADSS2, AFG2A, AGA, AGAP4, AGPAT2, AGPS, AK7, AKAP6, AKT1S1, ALDH1L2, ALG10, ALG10B, ALKBH8, ALOX15, ALPK1, AMIGO1, AMN, ANAPC4, ANK1, ANKRD49, AOX1, AP4S1, APC2, APOE, ARFGAP1, ARFIP1, ARHGAP11B, ARHGAP18, ARHGAP9, ARL15, ARL6, ARRDC2, ASAH2B, ASCL5, ASF1B, ATAD1, ATG101, ATG4A, ATG4D, ATL1, ATP6V1C1, ATP6V1G2, ATP8B1, B3GALT2, B4GALNT2, B4GAT1, BAG2, BBLN, BBS10, BBS12, BBS9, BDH2, BEST4, BHLHA15, BIVM, BLOC1S3, BLOC1S4, BMP8A, BRCA1, BRF2, BTBD1, BTC, BUB1, C10orf88, C11orf58, C11orf65, C1QTNF1, C1QTNF3, C20orf204, C2CD5, C2orf15, C3, C3orf80, C7orf25, C8orf82, CA3, CA5A, CACNB2, CAMK2N2, CAMSAP3, CAPZA1, CARF, CASKIN2, CASP3, CASTOR2, CBARP, CCBE1, CCDC148, CCDC171, CCDC25, CCDC30, CCDC62, CCDC80, CCDC81, CCM2L, CCN5, CCNB3, CCND3, CCNJL, CCT6B, CCT8, CD70, CD74, CDC14A, CDC40, CDCA4, CDH22, CDH4, CDK14, CDT1, CDX2, CEBPZOS, CEL, CEP126, CEP128, CEP192, CEP97, CFAP126, CFAP44, CFAP58, CFAP61, CFI, CGNL1, CHAC1, CHML, CHORDC1, CHPF, CHST9, CHUK, CIART, CIC, CIMIP2A, CITED1, CITED4, CLCN3, CLCN4, CLEC2D, CLGN, CLIC2, CMYA5, CNGA1, CNN2, COL18A1, COL20A1, COL5A2, COL6A2, COLQ, COMMD8, CPNE8, CPSF2, CRLF1, CRY2, CRYBG3, CRYZ, CSDE1, CSE1L, CSMD2, CSRNP1, CSRNP3, CTRL, CXCL8, CYB5R4, CYP1B1, CYP39A1, DACT3, DARS1, DARS2, DBP, DBT, DCAF13, DCAF17, DCDC2, DCLRE1A, DDX1, DDX18, DDX46, DDX60, DENND10, DGAT2, DGKE, DHCR7, DHFR, DHRS9, DHX58, DHX9, DIPK1A, DIRAS3, DIXDC1, DLG2, DLGAP5, DMGDH, DNA2, DNAH10, DNAH2, DNAI4, DNAJB4, DNAJC12, DOCK11, DPH6, DRC9, DRICH1, DTWD2, DUS4L, DUSP19, DUSP7, DUSP8, DYNC1I2, DYNC2LI1, EBF2, EDNRA, EEIG2, EFCAB11, EFCAB6, EGF, EHD1, EID2B, EID3, EIF2A, EIF3CL, EIF3E, EIF4E, ELOVL3, ENPP1, ENTREP1, EPB41L4A, EPHA2, EPM2AIP1, EPOP, EPPK1, EPRS1, ERI2, ERLN, ERMARD, ESD, ESS2, ETV1, EXOSC4, EXPH5, F8, FAM111B, FAM114A2, FAM169A, FAM171B, FAM216A, FAM221A, FAM222A, FAM227B, FAM228B, FAM53A, FAM81A, FASN, FAXC, FCGRT, FCN3, FCRLB, FGF1, FKBP7, FKTN, FLT3, FOXL1, FOXL2NB, FPGT, FRAT2, FRMD4B, FRMPD1, FRS3, FXR1, FXYD1, FYTTD1, FZD6, GALNT1, GALNT13, GALNT5, GAS2L1, GCFC2, GDAP1, GDPD1, GDPD3, GFY, GGPS1, GJB3, GJC3, GK, GLIPR1, GLT8D2, GNG13, GOLGA8K, GON7, GP1BB, GP6, GPATCH1, GPATCH11, GPATCH4, GPC1, GPD2, GPNMB, GPR143, GPR15, GPR19, GPRASP3, GRAMD1C, GRIN2C, GSTA2, GTF3C3, GULP1, H2AC11, HAL, HAUS1, HBS1L, HDAC9, HDHD3, HEATR5B, HECTD2, HECW1, HERC5, HERC6, HESX1, HIBCH, HIC2, HLA-DQB1, HLA-DQB2, HLTF, HLX, HNRNPA1L2, HOMER2, HOXD8, HPS6, HSD17B11, HSDL2, HSF2BP, HSP90AA1, HSPA13, HSPA2, HSPH1, ICA1L, ICOSLG, IFI44, IFI6, IFIT1, IFIT2, IFIT3, IFIT5, IFT38, IFT56, IFT70A, IFT80, IFT81, IFT88, IFTAP, IGFBP7, IGSF9, IL13RA2, IL1R2, IL1RAPL1, IL20RB, IL37, IMPACT, INAFM1, INMT, INSC, INTS13, INTS2, INTS8, IP6K1, IPO11, IQCH, IQGAP2, IRAK4, ISOC2, ITGB3BP, JHY, KANTR, KATNAL2, KCNH3, KCNJ15, KCTD12, KCTD16, KIAA0586, KIAA1143, KIF27, KIF3A, KIZ, KLF16, KLF8, KLHL13, KLHL26, KLHL27, KLK5, KLRC2, KLRG1, KNTC1, KRT16, KRTAP3-1, L3MBTL3, LACC1, LACTB2, LAMA1, LAMC3, LARS1, LCA5, LDLR, LDLRAD2, LEPROT, LGALS9, LHB, LIAS, LIMS2, LIN28A, LNP1, LOXL3, LRBA, LRCH2, LRFN1, LRP2BP, LRPPRC, LRRC36, LRRC49, LRRC70, LRTM2, LSMEM2, LST1, LTBP3, LTV1, LY6G5B, LYPD3, LYRM1, LYRM7, LZTS1, MAB21L3, MAF1, MAGEE1, MAN2A1, MAP1S, MAP3K11, MAPDA, MAPK7, MAPK8IP1, MATN4, MBNL3, MDH1B, ME2, MECOM, MEF2D, MESP2, METTL18, MFAP3, MFAP3L, MFN1, MGAM, MIER2, MILR1, MINAR1, MKX, MMAA, MMP20, MMP24, MNT, MRFAP1L1, MRGPRF, MRPS2, MRTFA, MRTFB, MS4A15, MSANTD4, MSH3, MSR1, MT-ND1, MT-ND6, MTIF2, MTRF1, MTUS1, MTX1, MVD, MYB, MYH15, MYH3, MYL9, MYO1A, MYO1B, NAIP, NARS1, NAT1, NCAPH2, NECTIN2, NEK1, NEK3, NEK5, NEK8, NEURL1, NICOL1, NINJ1, NKX3-2, NLN, NME5, NME7, NOTCH1, NOTCH3, NOTUM, NOX4, NPB, NPHP1, NPHS1, NPM1, NPW, NR1H2, NRDC, NRG4, NSUN6, NT5E, NUBPL, NUDCD1, NUDT6, NUDT8, NUP107, NUP35, NXPE2, NXPH1, NXT2, ODAD2, OMA1, OR13A1, OR51B2, OR51B5, OR51I1, ORC3, OSBPL8, OSGIN1, OSR1, P2RX7, P3H2, PABPN1L, PALM2AKAP2, PANK1, PAOX, PARS2, PBK, PCBP3, PCCA, PCDHAC1, PCDHGA9, PCDHGB3, PCMTD2, PCSK9, PDE10A, PDE3B, PDGFB, PDK4, PDZK1IP1, PEAK3, PER1, PER2, PEX1, PEX16, PFDN4, PGAP1, PGM2L1, PGM5, PHF6, PI16, PI4K2B, PIERCE2, PIGB, PIGK, PIGM, PIK3AP1, PIK3C3, PIK3IP1, PITX3, PLA2G10, PLA2G4A, PLCL2, PLEKHD1, PLEKHF1, PLPP6, PLPPR2, PLRG1, PLS1, PLS3, POC1B, POFUT2, POGLUT1, POGLUT3, POLR2B, POLR3B, POP1, POPDC3, POT1, PPIP5K2, PPP1R1A, PPP1R1C, PPP1R9A, PPP2R3C, PPP4R4, PRDM6, PRDX2, PRELP, PRIM1, PRKACB, PRKCQ, PRKG2, PRSS27, PRSS8, PRTN3, PSORS1C2, PTCD2, PTEN, PTGDS, PTGER1, PURB, PUS3, PUSL1, RAB11FIP5, RAB3GAP2, RAB3IL1, RAB8B, RABL3, RAD17, RADX, RANBP17, RAPGEF3, RAPGEF4, RASEF, RASSF6, RBBP9, RBM12B, RECQL, RELB, RETREG1, RFLNA, RFXAP, RGMA, RGS5, RHOG, RHOT1, RIOK2, RIOX2, RMDN1, RMDN2, RNF157, RNF170, RNF32, RNPC3, RP1L1, RRM1, RRM2, RRM2B, RSL24D1, RSPH1, RTN4R, RTN4RL1, RUMY2, S100A1, SAC3D1, SACK1E, SAMD3, SAMD5, SAMD9, SCAF1, SCAMP1, SCAMP4, SCAPER, SCG2, SCP2, SCUBE1, SCUBE2, SCYL3, SDAD1, SDHAF1, SDHAF3, SEMA3D, SEMA3E, SEMA3F, SEPSECS, SEPTIN7, SERF1A, SERPINF1, SERPING1, SERPINI1, SESN2, SETDB2, SETMAR, SF3B4, SH2D2A, SHISA2, SHOC1, SKA2, SKIC3, SKIDA1, SLC10A5, SLC11A1, SLC15A2, SLC15A3, SLC16A4, SLC16A6, SLC16A8, SLC25A1, SLC25A10, SLC25A16, SLC25A24, SLC25A41, SLC26A7, SLC27A6, SLC30A9, SLC35A5, SLC38A9, SLC39A10, SLC39A5, SLC39A6, SLC39A8, SLC46A3, SLC52A2, SLC5A1, SLC5A10, SLC5A11, SLC7A2, SLC7A5, SLCO1B3, SLPI, SMARCA1, SMIM10L2B, SMIM11, SMN2, SMPDL3A, SMTNL2, SNORC, SNX14, SNX2, SNX6, SOWAHA, SOX18, SPACDR, SPARC, SPATA17, SPATA2, SPATA2L, SPATA7, SPDL1, SPEF1, SPIN2A, SPOCK3, SPSB1, SPTSSB, SRA1, SRP72, SSTR3, ST6GALNAC3, ST6GALNAC5, STAG1, STAG2, STAG3, STAT4, STC1, STEAP4, STK26, STK33, STOX1, SUCLA2, SUGT1, SULT1B1, SUN3, SUSD2, SYN1, SYNE1, SYT8, TAF9B, TAFA3, TAGLN, TAS2R19, TAS2R20, TAS2R3, TAS2R5, TATDN1, TBC1D10B, TBC1D17, TBC1D31, TBC1D32, TBXA2R, TCEANC2, TCN1, TDRD3, TEF, TEFM, TEKT5, TENT4B, TESK1, TEX14, TEX9, TFPI, TFPT, THAP10, THAP5, THSD1, THSD7A, TICAM1, TICAM2, TIGD2, TLR10, TLR6, TMEM132A, TMEM151A, TMEM154, TMEM171, TMEM187, TMEM238, TMEM67, TMEM87A, TMOD2, TMPRSS4, TMTC3, TNF, TNK1, TOP2A, TPH1, TPK1, TRAPPC11, TRAPPC6B, TRDMT1, TRIB3, TRIM29, TRIQK, TRMT13, TRPC1, TRPC3, TRUB1, TSKS, TSPAN12, TSPAN7, TSPYL4, TTC21B, TTC32, TTPA, TUBB2A, TUBB3, TUBB4A, TUBB4B, TUBD1, TUG1, TWF1, TYW3, TYW5, UBOX5, UBR1, UBR3, UBXN2B, UGP2, UPK3B, VASH2, VNN1, VPS18, VPS35, VPS45, VPS50, VRK1, VSNL1, WASHC4, WFDC10B, XKR9, XRCC2, XRCC4, XRCC5, YAE1, YEATS4, YES1, YJU2, YY2, ZBBX, ZBED8, ZBED8L, ZBTB37, ZBTB38, ZBTB8B, ZC3H12A, ZC3H3, ZC3H8, ZCCHC3, ZCCHC4, ZDBF2, ZDHHC20, ZFAND1, ZFP30, ZFP62, ZNF146, ZNF155, ZNF165, ZNF189, ZNF205, ZNF235, ZNF248, ZNF28, ZNF280C, ZNF283, ZNF30, ZNF319, ZNF322, ZNF33B, ZNF341, ZNF365, ZNF383, ZNF397, ZNF408, ZNF440, ZNF443, ZNF503, ZNF510, ZNF519, ZNF527, ZNF565, ZNF574, ZNF577, ZNF579, ZNF585A, ZNF589, ZNF611, ZNF615, ZNF628, ZNF670, ZNF687, ZNF701, ZNF724, ZNF775, ZNF780A, ZNF780B, ZNF784, ZNF816, ZNF821, ZNF844, ZNF846, ZNF860, ZNF865, ZNG1E, ZSCAN30, ZSCAN31, ZSWIM3, ZWILCH

Column: 13578_2022_849_MOESM7_ESM.xlsx-Table_S13-Symbol
Genes (784): AASS, ABCC9, ABHD17A, ABRAXAS1, ACADM, ACBD5, ACR, ACTRT3, ADGRG6, ADGRV1, ADM2, ADSS2, AGL, AK9, AKAP3, AKAP6, ALOX12, AMDHD1, AMH, ANK3, ANP32E, ANXA10, AOC1, AOX1, AP4S1, API5, APOBEC3H, APOD, APOLD1, ARB2A, ARFGAP1, ARHGAP18, ARHGEF6, ARL14, ARL14EP, ARL17A, ASGR1, ASNSD1, ASPDH, ATF7IP2, ATL1, B4GALNT1, B4GAT1, BCL6B, BCLAF3, BCO2, BEAN1, BHLHA15, BIRC3, BLOC1S3, BMAL2, BMF, BMP8A, BNIPL, BRCA1, BRCA2, BTC, BZW1, C19orf73, C1QL4, C1S, C1orf167, C22orf23, C4orf33, C4orf36, C5orf24, C5orf34, CACFD1, CACNG7, CAMSAP3, CAPZA1, CARD9, CARF, CASKIN2, CASP3, CASS4, CATSPER2, CBFA2T3, CBR4, CCDC148, CCDC15, CCDC171, CCDC174, CCDC40, CCDC68, CCDC70, CCDC78, CCDC80, CCDC90B, CCL20, CCM2L, CCNB3, CCPG1, CDC42EP5, CDH22, CDKL2, CDKN2C, CEBPZOS, CENPK, CEP57, CFAP20DC, CFAP96, CFAP97, CFAP97D1, CHAC1, CHAC2, CHEK1, CHM, CHML, CHN1, CHRFAM7A, CHST1, CHST2, CIITA, CIMIP2A, CLDN6, CLEC2D, CLEC7A, CLHC1, CLTRN, CMTM1, CMYA5, CNTLN, CNTRL, COBLL1, COG6, CPED1, CPNE5, CPNE8, CPNE9, CPSF2, CPTP, CPXM2, CRNKL1, CRPPA, CRYM, CRYZ, CSDE1, CSE1L, CSK, CTNNAL1, CXCL8, CYB5R5, CYBB, CYP4V2, CYSRT1, DACT3, DAGLA, DARS1, DBP, DBT, DDX10, DDX18, DDX21, DDX52, DDX59, DDX60, DENND4A, DENND4C, DHFR, DHX9, DIAPH3, DIO1, DLL3, DLX2, DNAAF11, DNAH2, DNAI4, DNER, DNM1L, DOCK7, DOK7, DPYD, DRD4, DTWD2, DUS4L, DYNAP, DYNC2LI1, EEF1AKMT1, EEIG1, EFCAB11, EFCAB7, EGF, EGR2, EGR4, EHBP1L1, EHF, EID3, EIF2A, EIF3E, ELAPOR1, EML5, ENHO, ENKD1, EPHB6, EPM2AIP1, EPOP, EPRS1, ERICH2, ERVK3-1, ESCO2, ESRRB, ETFBKMT, EXOSC4, F10, F8, FADD, FAIM, FAM151A, FAM169A, FAM171B, FAM178B, FAM180A, FAM20A, FAM216A, FAM222A, FAM227B, FAR2, FERMT3, FES, FGF14, FGF5, FHAD1, FIZ1, FKBPL, FKTN, FOXL2NB, FSAF1, FSD1, FUT5, FUZ, FYTTD1, FZD2, FZD6, GALNT13, GALNT5, GALNT7, GCHFR, GDAP1, GFM1, GFY, GIN1, GLIS2, GNGT1, GP1BB, GPATCH2, GPC3, GPCPD1, GPD1, GPD2, GPR146, GPR157, GPR158, GPR176, GPR20, GPR4, GPRASP1, GPRASP2, GPRIN2, GRIK2, GRIN3B, GTF2IRD2, GUF1, GULP1, H1-4, H2AC11, H2AC12, H2AC6, H2BC26, H3C2, HAL, HCN2, HCN4, HELLS, HERC6, HESX1, HIC2, HLA-DQB2, HMGB1, HMGB2, HMGCS1, HNF4G, HNRNPH2, HOXC13, HPS6, HS6ST1, HSD17B3, HSP90AA1, HSPA2, HSPD1, ICA1L, IFFO1, IFIT1, IFIT2, IFT38, IFT81, IGF2BP1, IL10RA, IL18R1, IL1A, IL7, IMPACT, INKA2, INTS8, IQCH, IRAK4, ISL2, ITIH4, JOSD2, KANSL1L, KBTBD8, KCNH3, KCNIP3, KCNN1, KCTD21, KIAA1143, KIF16B, KLF16, KLHL26, KLHL27, KLK14, KLRC2, KLRG2, KRCC1, KRT31, L3HYPDH, LARGE1, LARS1, LBH, LCA5L, LCMT2, LCTL, LDLRAD2, LEKR1, LENG9, LEPROT, LFNG, LGI3, LHFPL6, LIMS2, LIPE, LMOD1, LOXL1, LPXN, LRBA, LRP3, LRPPRC, LRRC24, LRRC26, LRRC37A, LRRC37A3, LRRC4, LRRC45, LRRC4B, LRRC56, LRRC70, LRRC73, LRRC8E, LSAMP, LTC4S, LYNX1, LYRM2, LZTFL1, MAFA, MAK16, MAP1S, MAP7D3, MAPK8IP2, MB, MBNL3, MCOLN2, MDH1B, ME2, MEGF11, MESP2, METTL9, MFN1, MFNG, MIPOL1, MIS12, MMAA, MNAT1, MNX1, MORN3, MPP7, MRC2, MRE11, MROH7, MRPS17, MRTFA, MSH3, MT-ND1, MTIF2, MTRF1, MTTP, MUC12, MUC13, MXRA8, MYH11, MYL9, MYLK3, MYO15A, MYO16, MYO1B, MYOM2, NAA60, NAALADL2, NADK2, NAIP, NAP1L5, NBPF8, NCAPH2, NCF4, NEB, NEK11, NFYB, NIPAL2, NIPSNAP3A, NKX1-2, NKX3-2, NLN, NLRP3, NMI, NOS1, NOTCH3, NOTCH4, NOVA2, NPIPA8, NPM1, NR1H2, NTF4, NTRK1, NUDCD1, NUP107, NUSAP1, NVL, NXT2, OARD1, OPRL1, OR51B2, OR51B5, ORM2, OSGEPL1, OSM, OSR1, OVCA2, P2RX7, PADI3, PAGR1, PAK1IP1, PALB2, PANO1, PARP14, PARP15, PARPBP, PARS2, PATJ, PBDC1, PCBP3, PCDHGA5, PCDHGB7, PDCD10, PDE1C, PDE4B, PDGFB, PGBD2, PGF, PHF14, PHF6, PHKB, PI15, PI4K2B, PIERCE2, PIGK, PIK3C3, PIK3R3, PIK3R5, PITX3, PKD2, PLCB4, PLEKHF1, PLEKHO1, PLK5, PLPP6, PLS1, PLS3, PMAIP1, PMEPA1, PNRC2, POGLUT3, PPFIA3, PPIP5K2, PPP1R1C, PPP1R3D, PPP6R1, PRDM8, PREPL, PRMT3, PROB1, PRPF18, PRR22, PRR5L, PRSS56, PTCD2, PTCHD4, PTER, PTGR2, PUS10, RAB40C, RAB43, RABGAP1L, RABL3, RAD51AP1, RASD2, RASGEF1C, RBM7, REEP2, REN, RENBP, RFC1, RGMA, RGS2, RGS5, RGS9BP, RHBDL1, RHBDL3, RHEBL1, RIOX1, RIOX2, RMDN2, RND2, RNF170, RPL36A-HNRNPH2, RRM1, RTN4R, RTN4RL1, RTN4RL2, RUFY3, RUNX3, RWDD2B, SAA2-SAA4, SAC3D1, SAP25, SAXO6, SCAMP1, SCAMP4, SCAPER, SCN4A, SDAD1, SEMA3F, SEMA3G, SEMA4A, SEPSECS, SERPINA3, SETD9, SETDB2, SETMAR, SF3B1, SH3BGR, SH3BP5L, SHF, SHISA9, SHROOM1, SKOR1, SLC10A3, SLC15A3, SLC16A13, SLC16A6, SLC1A4, SLC25A10, SLC25A42, SLC25A53, SLC29A3, SLC2A4, SLC30A9, SLC31A2, SLC33A2, SLC35A5, SLC35C1, SLC39A6, SLC45A1, SLC46A3, SLC52A2, SLC5A10, SLC5A11, SLC61A1, SLC6A9, SLC9A2, SLC9A4, SLCO1B3, SLFNL1, SMAD9, SMIM15, SMO, SMTNL2, SNAI2, SNAI3, SNPH, SNW1, SNX25, SOX18, SOX7, SPAG1, SPATA2L, SPATA6, SPATC1L, SPDL1, SPEF2, SPHK1, SPMIP5, SPOCK2, SPRED3, SRBD1, SRFBP1, SRP72, SSC5D, SSTR2, SSTR3, STAB1, STAG1, STAG2, STAMBPL1, STC1, STK26, STK33, STOX1, STRA6, STS, STYK1, SUCLG2, SUCNR1, SUMO4, SUSD2, SVIP, SYT12, SYT3, SYTL2, TAF2, TAF9B, TAFA2, TAGLN, TAPBPL, TBCK, TBXA2R, TCEA2, TCN1, TCP10L, TDRD3, TEX14, TFEB, TFPI, TGDS, THAP7, THOC1, THTPA, TIA1, TIGD3, TIGD5, TIGD7, TIMP3, TLCD4, TLCD4-RWDD3, TLR1, TM4SF1, TM4SF18, TMBIM4, TMEM102, TMEM144, TMEM151A, TMEM168, TMEM238, TMEM250, TMEM253, TMEM86B, TMEM8B, TMOD2, TMPPE, TNFSF15, TNNC1, TPO, TPRN, TRAPPC11, TRDMT1, TRHDE, TRMT11, TRPC1, TRPV4, TRUB1, TSKS, TSNAXIP1, TSSC4, TST, TTC4, TUBAL3, TUBB4A, TUG1, UBD, UBR1, UFSP2, UGGT2, USP12, USP2, USP27X, USP33, UTP14A, UTP20, UTP6, VASH2, VEPH1, VNN1, VPS13B, VPS13C, VPS18, VPS35, VRK1, VSIG8, WDHD1, WDPCP, WDR19, WDR7, WDR75, WFIKKN1, WNT6, WRN, XRCC5, YAE1, YEATS4, YTHDC2, YY2, ZBBX, ZBED8L, ZBTB20, ZBTB42, ZBTB8B, ZC3H12B, ZFP62, ZFPM1, ZMAT1, ZMYND11, ZNF112, ZNF124, ZNF136, ZNF155, ZNF17, ZNF180, ZNF23, ZNF230, ZNF234, ZNF25, ZNF26, ZNF302, ZNF319, ZNF33B, ZNF408, ZNF416, ZNF44, ZNF468, ZNF488, ZNF503, ZNF512, ZNF525, ZNF530, ZNF548, ZNF559, ZNF572, ZNF596, ZNF628, ZNF649, ZNF664, ZNF689, ZNF738, ZNF75A, ZNF780A, ZNF804A, ZNF816, ZNF816-ZNF321P, ZNF837, ZNF843, ZNF845, ZNF85, ZNF865, ZRANB3, ZSCAN31, ZWILCH

Column: 13578_2022_849_MOESM7_ESM.xlsx-Table_S14-Symbol
Genes (51): ACAT2, ARID4A, ARRDC4, BLM, CD274, CFAP53, CNOT4, CPEB2, CYP51A1, DAPK1, DNAH5, DNTTIP2, FBXO28, GABPB1, HMGCR, HMGCS1, IDI1, IGF2BP3, ING2, KDM4C, LRRFIP2, MED1, MTMR10, PALM2AKAP2, PLAG1, RAPGEF6, REL, RUNX2, SC5D, SDR16C5, SERPINB5, SMC4, SMURF2, SNRK, SQLE, STIL, STK4, SYAP1, TAF4B, TDP2, TGS1, TJP1, TOPORS, TPX2, UPRT, USP37, ZBED2, ZBTB2, ZBTB6, ZNF143, ZNF462

Column: 13578_2022_849_MOESM7_ESM.xlsx-Table_S15-Symbol
Genes (40): ABCC3, ABCG1, ADAM19, ASIC1, ASPHD1, BMP7, CELSR2, CHST7, EBF4, EXD3, GNG7, HLA-DMB, HTR1D, KISS1R, KRT7, MB, MEGF6, MESP1, MGAT5B, MMP11, NDUFA2, PACSIN1, PEX6, PLAAT4, PROB1, PTGS1, PYCR3, RAB26, RHBDL3, RPS3, SLC22A5, SMAD6, SPNS3, STARD8, SUN2, TAPBPL, TMEM129, ZNF362, ZNF428, ZNF469
